Paper: PMC4924735
Gene lists read by software from the paper's tables and supplementary files (Rummagene). Names were converted to human gene symbols, whatever the organism studied; row order is not kept.

Column: oncotarget-07-14551-s003.xlsx-MM_intersect_0915_csv-SYMBOL
Genes (298): AAR2, ACADM, ADAMTS5, ADAMTSL3, ADGRL2, ADPRS, AHCY, AMH, ANAPC16, ANKRD1, ANLN, ANXA2, AP2S1, ASAP3, ASPM, ATL1, ATP5PD, AURKA, B4GALT3, BBS2, BCAS4, BCL2L1, BEND5, BIRC5, BLCAP, BMERB1, BMP4, BOLA2, BOLA3, BOP1, BORA, BORCS7, BRIX1, BTBD3, BTF3L4, BUB1, BYSL, C16orf89, C1QTNF12, C3, CALCOCO1, CCDC86, CCN4, CCNB1, CCNB2, CCNE2, CDCA5, CDK4, CDKN3, CDT1, CENPF, CEP152, CEP55, CEP95, CITED4, CKAP2L, CKS2, CMPK1, COX10, COX5A, COX5B, COX6A1, COX8A, CPLANE2, CSE1L, CTSC, CTSV, CYP4V2, CYTH2, DAAM1, DARS2, DCTN5, DCTPP1, DCUN1D5, DDAH1, DENND2A, DENND6B, DHRS3, DLGAP5, DNAJB11, DNAJB4, DOCK7, DONSON, DTL, ECM2, ECT2, EDN3, EFCAB14, EFTUD2, EIF2S2, EIF3I, EIF4A1, EIF4A2, EIF4G3, EMC1, FAM167B, FASN, FEN1, FGF2, FGGY, FLVCR2, FOXJ3, FSAF1, FYCO1, GFM1, GINS2, GMPS, GNG12, GPC4, GPN2, HDAC1, HJURP, HMGCS1, HMMR, HOXD13, HPRT1, HSPA9, HSPB7, HSPD1, ICMT, IGIP, IGSF5, IMP4, KDM5B, KIF11, KIF14, KIF20A, KIF4A, KIFC1, LAMTOR2, LEPR, LEPROT, LHFPL2, LIMA1, LIMCH1, LLPH, LMBRD1, LMNB2, LRRC47, LZIC, MAD2L1, MAN1C1, MAP3K6, MEDAG, MELK, MGLL, MN1, MRPL17, MRPL22, MRPL24, MRPS26, MSH6, MXRA8, NCAPG, NDUFB11, NDUFB9, NIPAL3, NKD2, NME1-NME2, NMRAL1, NOP56, NR2C2AP, NUSAP1, OCIAD2, PA2G4, PABPC1L, PAICS, PAQR4, PARK7, PCLAF, PEDS1, PEF1, PFAS, PGCKA1, PGM1, PHGDH, PIGV, PLCL2, PLD6, PLEKHM2, PLOD3, PLPP3, PNRC2, PODN, POGLUT1, PPCS, PPP2R3C, PPP3CB, PPP4C, PRC1, PRELID1, PRKCH, PROS1, PRPF3, PRPF4, PSAT1, PSMB3, PSMF1, PSMG1, PTPRF, PTTG1, PUM1, PUS7, RACGAP1, RAVER2, RCN1, RFC4, RHPN2, RNF11, ROMO1, RPL22, RPN2, RPS7, RPS8, SACK1D, SAMD11, SCAMP3, SDF4, SECISBP2, SERINC1, SESN1, SF3B4, SGCD, SHMT2, SHPK, SKA3, SLC25A39, SLC31A1, SLC35B1, SLC41A2, SLC9A1, SLX4IP, SMAD7, SMAD9, SNAP25, SNF8, SNRNP40, SNRPB, SNRPD2, SNRPG, SPAG4, SPC24, SPEN, SPIRE2, SRSF6, SRXN1, SSBP1, STIP1, STK36, STX12, SUSD1, SUSD6, SUZ12, SVBP, SYF2, SYNC, TACC3, TACO1, TAF12, TEAD2, TEX15, TGIF2, TK1, TM2D1, TMEM132A, TMEM50A, TMEM59, TNFRSF14, TOMM40, TOP2A, TPRG1L, TPX2, TRAPPC3, TRIB3, TRIP13, TROAP, TSPAN17, TTK, TTYH3, UBE2C, UBE2T, UBE4B, UBQLN4, UIMC1, URM1, USP24, VAMP3, VPS36, WASF2, WNT6, XPO5, YBX1, YTHDF2, ZDHHC23, ZMYM6, ZMYND12, ZSWIM5, ZZZ3

Column: oncotarget-07-14551-s002.docx-0-Comparison
Genes (14): AURKA, AURKB, BCL2L1, CAV2, COX10, COX5A, CTSV, ECT2, LEPR, MN1, PRC1, PTTG1, SERPINF1, UBE2C
